Source: Rummagene, which extracts columns of genes from supplementary tables. Genes are given as human symbols even where the study used another organism, and not in the table's order.

Genes (7): WASF3 OTUD4 LATS2 SEMA3B COPS8 LAMTOR5 BTBD7
Column: NIHMS1607577-supplement-2.xlsx-Supplementary_Table_5d_HIV-_Del-Unnamed_99
Caption: Kampala. Of these, 118 comprised our discovery cohort and 89 comprised our extension cohort (**Supplementary Tables 1**)

Genes (7): POLR3C CAPN10 COLQ DCHS2 TDP1 SUGT1 CKAP2
Column: NIHMS1607577-supplement-2.xlsx-Supplementary_Table_5d_HIV-_Del-Unnamed_100
Caption: Kampala. Of these, 118 comprised our discovery cohort and 89 comprised our extension cohort (**Supplementary Tables 1**)

Genes (7): TXNIP SP140 EOMES NUFIP1 CNMD HPF1 ZNF839
Column: NIHMS1607577-supplement-2.xlsx-Supplementary_Table_5d_HIV-_Del-Unnamed_101
Caption: Kampala. Of these, 118 comprised our discovery cohort and 89 comprised our extension cohort (**Supplementary Tables 1**)

Genes (6): PASK AP4B1 MARCHF1 WBP4 HYAL3 SPATA7
Column: NIHMS1607577-supplement-2.xlsx-Supplementary_Table_5d_HIV-_Del-Unnamed_102
Caption: Kampala. Of these, 118 comprised our discovery cohort and 89 comprised our extension cohort (**Supplementary Tables 1**)

Genes (7): NBEA NEIL3 PHTF1 KAT2B ATG4B KCNK13 AKAP11
Column: NIHMS1607577-supplement-2.xlsx-Supplementary_Table_5d_HIV-_Del-Unnamed_103
Caption: Kampala. Of these, 118 comprised our discovery cohort and 89 comprised our extension cohort (**Supplementary Tables 1**)

Genes (7): BSN C14orf132 AHCYL1 KLF12 FBXW7 OBSL1 PCDH17
Column: NIHMS1607577-supplement-2.xlsx-Supplementary_Table_5d_HIV-_Del-Unnamed_104
Caption: Kampala. Of these, 118 comprised our discovery cohort and 89 comprised our extension cohort (**Supplementary Tables 1**)

Genes (7): RGCC DDX24 DNPEP TMEM144 WDR3 EXOSC8 LIMD1
Column: NIHMS1607577-supplement-2.xlsx-Supplementary_Table_5d_HIV-_Del-Unnamed_105
Caption: Kampala. Of these, 118 comprised our discovery cohort and 89 comprised our extension cohort (**Supplementary Tables 1**)

Genes (7): TMA16 CCRL2 UNC79 FNDC3A SH3BP4 MTMR11 MED4
Column: NIHMS1607577-supplement-2.xlsx-Supplementary_Table_5d_HIV-_Del-Unnamed_106
Caption: Kampala. Of these, 118 comprised our discovery cohort and 89 comprised our extension cohort (**Supplementary Tables 1**)

Genes (7): KCNE4 DNAJC15 BEGAIN UFSP2 DIS3 MAN1A2 RPL14
Column: NIHMS1607577-supplement-2.xlsx-Supplementary_Table_5d_HIV-_Del-Unnamed_107
Caption: Kampala. Of these, 118 comprised our discovery cohort and 89 comprised our extension cohort (**Supplementary Tables 1**)

Genes (7): PPP4R4 ALG5 PDS5B SEC22C MLLT11 NGEF DDX60
Column: NIHMS1607577-supplement-2.xlsx-Supplementary_Table_5d_HIV-_Del-Unnamed_108
Caption: Kampala. Of these, 118 comprised our discovery cohort and 89 comprised our extension cohort (**Supplementary Tables 1**)

Genes (6): CDKN2AIP MOAP1 MYCBP2 VPS36 LRRFIP2 ADAM30
Column: NIHMS1607577-supplement-2.xlsx-Supplementary_Table_5d_HIV-_Del-Unnamed_109
Caption: Kampala. Of these, 118 comprised our discovery cohort and 89 comprised our extension cohort (**Supplementary Tables 1**)

Genes (5): VWA8 CD160 POLR1D PNKD SLC22A14
Column: NIHMS1607577-supplement-2.xlsx-Supplementary_Table_5d_HIV-_Del-Unnamed_110
Caption: Kampala. Of these, 118 comprised our discovery cohort and 89 comprised our extension cohort (**Supplementary Tables 1**)

Genes (7): INF2 SNED1 DDX20 TMEM184C SLC22A13 ZC3H13 CRYL1
Column: NIHMS1607577-supplement-2.xlsx-Supplementary_Table_5d_HIV-_Del-Unnamed_111
Caption: Kampala. Of these, 118 comprised our discovery cohort and 89 comprised our extension cohort (**Supplementary Tables 1**)

Genes (7): GIGYF2 LRP2BP SH3BP5 SPART BCL11B PHF11 VPS45
Column: NIHMS1607577-supplement-2.xlsx-Supplementary_Table_5d_HIV-_Del-Unnamed_112
Caption: Kampala. Of these, 118 comprised our discovery cohort and 89 comprised our extension cohort (**Supplementary Tables 1**)

Genes (7): POMP SLC4A7 IFT54 RPRD2 OTUB2 PDGFC LRCH1
Column: NIHMS1607577-supplement-2.xlsx-Supplementary_Table_5d_HIV-_Del-Unnamed_113
Caption: Kampala. Of these, 118 comprised our discovery cohort and 89 comprised our extension cohort (**Supplementary Tables 1**)

Genes (7): CNPPD1 TBC1D5 ZFYVE21 MTUS2 FSTL5 UFM1 CA14
Column: NIHMS1607577-supplement-2.xlsx-Supplementary_Table_5d_HIV-_Del-Unnamed_114
Caption: Kampala. Of these, 118 comprised our discovery cohort and 89 comprised our extension cohort (**Supplementary Tables 1**)

Genes (6): ATP8A2 STK36 NBPF14 SLITRK5 IP6K1 STOX2
Column: NIHMS1607577-supplement-2.xlsx-Supplementary_Table_5d_HIV-_Del-Unnamed_115
Caption: Kampala. Of these, 118 comprised our discovery cohort and 89 comprised our extension cohort (**Supplementary Tables 1**)

Genes (7): GMPPA FBXL3 EPM2AIP1 WDR25 PTPN22 CFAP97 IL17D
Column: NIHMS1607577-supplement-2.xlsx-Supplementary_Table_5d_HIV-_Del-Unnamed_116
Caption: Kampala. Of these, 118 comprised our discovery cohort and 89 comprised our extension cohort (**Supplementary Tables 1**)

Genes (7): SACS SYNE3 MPHOSPH8 TRANK1 ANO7 FNIP2 PHGDH
Column: NIHMS1607577-supplement-2.xlsx-Supplementary_Table_5d_HIV-_Del-Unnamed_117
Caption: Kampala. Of these, 118 comprised our discovery cohort and 89 comprised our extension cohort (**Supplementary Tables 1**)

Genes (7): SOHLH2 INTS6 IQSEC1 PRLH CLMN CHIA SH3RF1
Column: NIHMS1607577-supplement-2.xlsx-Supplementary_Table_5d_HIV-_Del-Unnamed_118
Caption: Kampala. Of these, 118 comprised our discovery cohort and 89 comprised our extension cohort (**Supplementary Tables 1**)

Genes (7): LATS2 DLEC1 RXFP1 ENOX1 RNF115 CATSPERB THAP4
Column: NIHMS1607577-supplement-2.xlsx-Supplementary_Table_5d_HIV-_Del-Unnamed_119
Caption: Kampala. Of these, 118 comprised our discovery cohort and 89 comprised our extension cohort (**Supplementary Tables 1**)

Genes (7): RCBTB1 SPCS3 ZC3H14 ANKMY1 CERS2 EXOG CKAP2
Column: NIHMS1607577-supplement-2.xlsx-Supplementary_Table_5d_HIV-_Del-Unnamed_120
Caption: Kampala. Of these, 118 comprised our discovery cohort and 89 comprised our extension cohort (**Supplementary Tables 1**)

Genes (7): BOLA1 NUFIP1 PSPC1 XYLB TRAPPC11 RIN3 SCLY
Column: NIHMS1607577-supplement-2.xlsx-Supplementary_Table_5d_HIV-_Del-Unnamed_121
Caption: Kampala. Of these, 118 comprised our discovery cohort and 89 comprised our extension cohort (**Supplementary Tables 1**)

Genes (6): APH1A OXSR1 HHIP ASB1 NUDT15 DGLUCY
Column: NIHMS1607577-supplement-2.xlsx-Supplementary_Table_5d_HIV-_Del-Unnamed_122
Caption: Kampala. Of these, 118 comprised our discovery cohort and 89 comprised our extension cohort (**Supplementary Tables 1**)

Genes (7): NBEA NR1D2 CAB39 ARHGAP10 GPALPP1 PLEKHO1 TMEM121
Column: NIHMS1607577-supplement-2.xlsx-Supplementary_Table_5d_HIV-_Del-Unnamed_123
Caption: Kampala. Of these, 118 comprised our discovery cohort and 89 comprised our extension cohort (**Supplementary Tables 1**)

Genes (7): PCDH17 CENPU AMN PDCD6IP HAO2 PRKAG3 TNFRSF19
Column: NIHMS1607577-supplement-2.xlsx-Supplementary_Table_5d_HIV-_Del-Unnamed_124
Caption: Kampala. Of these, 118 comprised our discovery cohort and 89 comprised our extension cohort (**Supplementary Tables 1**)

Genes (6): ACP6 UGT1A10 ZNF197 RGCC SUPT20H IFI27L2
Column: NIHMS1607577-supplement-2.xlsx-Supplementary_Table_5d_HIV-_Del-Unnamed_125
Caption: Kampala. Of these, 118 comprised our discovery cohort and 89 comprised our extension cohort (**Supplementary Tables 1**)

Genes (7): RBM6 UGT1A8 SETD3 MED4 MAP9 GPHRB CPAP
Column: NIHMS1607577-supplement-2.xlsx-Supplementary_Table_5d_HIV-_Del-Unnamed_126
Caption: Kampala. Of these, 118 comprised our discovery cohort and 89 comprised our extension cohort (**Supplementary Tables 1**)

Genes (7): WWC2 UGT1A7 THSD1 RBM5 COA8 DNAJC15 TRIM33
Column: NIHMS1607577-supplement-2.xlsx-Supplementary_Table_5d_HIV-_Del-Unnamed_127
Caption: Kampala. Of these, 118 comprised our discovery cohort and 89 comprised our extension cohort (**Supplementary Tables 1**)

Genes (7): HHIPL1 UGT1A6 ALG5 NME6 CEP44 RNF17 MRPS21
Column: NIHMS1607577-supplement-2.xlsx-Supplementary_Table_5d_HIV-_Del-Unnamed_128
Caption: Kampala. Of these, 118 comprised our discovery cohort and 89 comprised our extension cohort (**Supplementary Tables 1**)

Genes (7): CTDSPL SNX25 CYSLTR2 VPS36 ADAMTSL4 GON7 UGT1A5
Column: NIHMS1607577-supplement-2.xlsx-Supplementary_Table_5d_HIV-_Del-Unnamed_129
Caption: Kampala. Of these, 118 comprised our discovery cohort and 89 comprised our extension cohort (**Supplementary Tables 1**)

Genes (7): STON2 POLR1D SPRYD7 EIF1B RSBN1 UGT1A9 TTC29
Column: NIHMS1607577-supplement-2.xlsx-Supplementary_Table_5d_HIV-_Del-Unnamed_130
Caption: Kampala. Of these, 118 comprised our discovery cohort and 89 comprised our extension cohort (**Supplementary Tables 1**)

Genes (7): MND1 CRYL1 GDAP2 UGT1A4 TRAIP FAM181A COG6
Column: NIHMS1607577-supplement-2.xlsx-Supplementary_Table_5d_HIV-_Del-Unnamed_131
Caption: Kampala. Of these, 118 comprised our discovery cohort and 89 comprised our extension cohort (**Supplementary Tables 1**)

Genes (7): UGT1A1 TENT5C SLC10A7 BTBD6 ARIH2 XPO4 PHF11
Column: NIHMS1607577-supplement-2.xlsx-Supplementary_Table_5d_HIV-_Del-Unnamed_132
Caption: Kampala. Of these, 118 comprised our discovery cohort and 89 comprised our extension cohort (**Supplementary Tables 1**)

Genes (7): UGT1A3 POMP TKTL2 EFCAB11 CRTAP MRPL57 ST7L
Column: NIHMS1607577-supplement-2.xlsx-Supplementary_Table_5d_HIV-_Del-Unnamed_133
Caption: Kampala. Of these, 118 comprised our discovery cohort and 89 comprised our extension cohort (**Supplementary Tables 1**)

Genes (7): C1orf56 UFM1 USP38 FEV CXCR6 NAA16 EXOC3L4
Column: NIHMS1607577-supplement-2.xlsx-Supplementary_Table_5d_HIV-_Del-Unnamed_134
Caption: Kampala. Of these, 118 comprised our discovery cohort and 89 comprised our extension cohort (**Supplementary Tables 1**)

Genes (7): PID1 GOLPH3L ATP8A2 RNASEH2B CSPG5 CBR4 WDR20
Column: NIHMS1607577-supplement-2.xlsx-Supplementary_Table_5d_HIV-_Del-Unnamed_135
Caption: Kampala. Of these, 118 comprised our discovery cohort and 89 comprised our extension cohort (**Supplementary Tables 1**)

Genes (7): SLC22A15 ATG16L1 FHDC1 IL17D ARPP21 AHNAK2 DHRS12
Column: NIHMS1607577-supplement-2.xlsx-Supplementary_Table_5d_HIV-_Del-Unnamed_136
Caption: Kampala. Of these, 118 comprised our discovery cohort and 89 comprised our extension cohort (**Supplementary Tables 1**)

Genes (6): CCR9 RUBCNL TRMT61A ANKZF1 NDFIP2 LRIF1
Column: NIHMS1607577-supplement-2.xlsx-Supplementary_Table_5d_HIV-_Del-Unnamed_137
Caption: Kampala. Of these, 118 comprised our discovery cohort and 89 comprised our extension cohort (**Supplementary Tables 1**)

Genes (7): MPHOSPH8 USP40 TDRD9 PRMT9 MINDY1 USP19 PROSER1
Column: NIHMS1607577-supplement-2.xlsx-Supplementary_Table_5d_HIV-_Del-Unnamed_138
Caption: Kampala. Of these, 118 comprised our discovery cohort and 89 comprised our extension cohort (**Supplementary Tables 1**)

Genes (7): HJURP CTTNBP2NL SOHLH2 CDADC1 SLC38A3 DDX60L ANKRD9
Column: NIHMS1607577-supplement-2.xlsx-Supplementary_Table_5d_HIV-_Del-Unnamed_139
Caption: Kampala. Of these, 118 comprised our discovery cohort and 89 comprised our extension cohort (**Supplementary Tables 1**)

Genes (7): WDR6 HES6 INKA2 AK7 ENOX1 NAF1 CAB39L
Column: NIHMS1607577-supplement-2.xlsx-Supplementary_Table_5d_HIV-_Del-Unnamed_140
Caption: Kampala. Of these, 118 comprised our discovery cohort and 89 comprised our extension cohort (**Supplementary Tables 1**)

Genes (7): DIAPH3 IFI27L1 WDR17 CDC42SE1 RCBTB1 ASIC4 TREX1
Column: NIHMS1607577-supplement-2.xlsx-Supplementary_Table_5d_HIV-_Del-Unnamed_141
Caption: Kampala. Of these, 118 comprised our discovery cohort and 89 comprised our extension cohort (**Supplementary Tables 1**)

Genes (7): CLBA1 SCN11A TMEM167B CCDC70 DOCK10 PSPC1 ZFP42
Column: NIHMS1607577-supplement-2.xlsx-Supplementary_Table_5d_HIV-_Del-Unnamed_142
Caption: Kampala. Of these, 118 comprised our discovery cohort and 89 comprised our extension cohort (**Supplementary Tables 1**)

Genes (6): TRAK1 PLD4 SPATA4 NUDT15 OLFML3 COG3
Column: NIHMS1607577-supplement-2.xlsx-Supplementary_Table_5d_HIV-_Del-Unnamed_143
Caption: Kampala. Of these, 118 comprised our discovery cohort and 89 comprised our extension cohort (**Supplementary Tables 1**)

Genes (7): MFF OTUD7B ENPP6 ADSS1 DHX30 GPALPP1 SETDB2
Column: NIHMS1607577-supplement-2.xlsx-Supplementary_Table_5d_HIV-_Del-Unnamed_144
Caption: Kampala. Of these, 118 comprised our discovery cohort and 89 comprised our extension cohort (**Supplementary Tables 1**)

Genes (6): TNFRSF19 ASB5 ACKR3 TTC8 SACM1L KATNAL1
Column: NIHMS1607577-supplement-2.xlsx-Supplementary_Table_5d_HIV-_Del-Unnamed_145
Caption: Kampala. Of these, 118 comprised our discovery cohort and 89 comprised our extension cohort (**Supplementary Tables 1**)

Genes (7): SCAP RNPEPL1 KBTBD7 AMIGO1 ZNF827 SUPT20H TC2N
Column: NIHMS1607577-supplement-2.xlsx-Supplementary_Table_5d_HIV-_Del-Unnamed_146
Caption: Kampala. Of these, 118 comprised our discovery cohort and 89 comprised our extension cohort (**Supplementary Tables 1**)

Genes (6): ELAPOR1 CPAP EBPL SLC24A4 WDFY1 SH3D19
Column: NIHMS1607577-supplement-2.xlsx-Supplementary_Table_5d_HIV-_Del-Unnamed_147
Caption: Kampala. Of these, 118 comprised our discovery cohort and 89 comprised our extension cohort (**Supplementary Tables 1**)

Genes (6): NYAP2 EXOSC7 MEDAG PRUNE1 THSD1 SLC25A29
Column: NIHMS1607577-supplement-2.xlsx-Supplementary_Table_5d_HIV-_Del-Unnamed_148
Caption: Kampala. Of these, 118 comprised our discovery cohort and 89 comprised our extension cohort (**Supplementary Tables 1**)

Genes (6): CLASP2 KBTBD6 RNF17 RBM15 USP37 DEGS2
Column: NIHMS1607577-supplement-2.xlsx-Supplementary_Table_5d_HIV-_Del-Unnamed_149
Caption: Kampala. Of these, 118 comprised our discovery cohort and 89 comprised our extension cohort (**Supplementary Tables 1**)

Genes (6): SPMIP2 CYSLTR2 STARD13 CTDSP1 GPD1L DCLRE1B
Column: NIHMS1607577-supplement-2.xlsx-Supplementary_Table_5d_HIV-_Del-Unnamed_150
Caption: Kampala. Of these, 118 comprised our discovery cohort and 89 comprised our extension cohort (**Supplementary Tables 1**)

Genes (6): GAL3ST2 SPRYD7 RFTN1 N4BP2L1 WDR77 DCLK2
Column: NIHMS1607577-supplement-2.xlsx-Supplementary_Table_5d_HIV-_Del-Unnamed_151
Caption: Kampala. Of these, 118 comprised our discovery cohort and 89 comprised our extension cohort (**Supplementary Tables 1**)

Genes (7): EPS8L3 TMBIM1 GSC COG6 TRIM60 NBEAL2 TPTE2
Column: NIHMS1607577-supplement-2.xlsx-Supplementary_Table_5d_HIV-_Del-Unnamed_152
Caption: Kampala. Of these, 118 comprised our discovery cohort and 89 comprised our extension cohort (**Supplementary Tables 1**)

Genes (7): FREM3 NUP210 C1orf54 EPSTI1 RAB17 KLHL1 SERPINA12
Column: NIHMS1607577-supplement-2.xlsx-Supplementary_Table_5d_HIV-_Del-Unnamed_153
Caption: Kampala. Of these, 118 comprised our discovery cohort and 89 comprised our extension cohort (**Supplementary Tables 1**)

Genes (7): VTCN1 PRIMA1 RBM26 PLCL2 RNF25 MMAA ARL11
Column: NIHMS1607577-supplement-2.xlsx-Supplementary_Table_5d_HIV-_Del-Unnamed_154
Caption: Kampala. Of these, 118 comprised our discovery cohort and 89 comprised our extension cohort (**Supplementary Tables 1**)

Genes (7): RBM46 XPO4 DENND2D ANKRD28 WDFY2 CEP128 COPS7B
Column: NIHMS1607577-supplement-2.xlsx-Supplementary_Table_5d_HIV-_Del-Unnamed_155
Caption: Kampala. Of these, 118 comprised our discovery cohort and 89 comprised our extension cohort (**Supplementary Tables 1**)

Genes (6): MRPL44 SIKE1 KLHL18 TTC7B PCDH20 C4orf46
Column: NIHMS1607577-supplement-2.xlsx-Supplementary_Table_5d_HIV-_Del-Unnamed_156
Caption: Kampala. Of these, 118 comprised our discovery cohort and 89 comprised our extension cohort (**Supplementary Tables 1**)

Genes (6): TARS2 TRPM8 SYNE3 TIGD4 LARS2 MRPL57
Column: NIHMS1607577-supplement-2.xlsx-Supplementary_Table_5d_HIV-_Del-Unnamed_157
Caption: Kampala. Of these, 118 comprised our discovery cohort and 89 comprised our extension cohort (**Supplementary Tables 1**)

Genes (7): CAPN7 CSNK1A1L EML5 OBI1 TRIM45 TMEM154 ATG9A
Column: NIHMS1607577-supplement-2.xlsx-Supplementary_Table_5d_HIV-_Del-Unnamed_158
Caption: Kampala. Of these, 118 comprised our discovery cohort and 89 comprised our extension cohort (**Supplementary Tables 1**)

Genes (5): ANP32E TMEM192 RXFP2 NAA16 MLPH
Column: NIHMS1607577-supplement-2.xlsx-Supplementary_Table_5d_HIV-_Del-Unnamed_159
Caption: Kampala. Of these, 118 comprised our discovery cohort and 89 comprised our extension cohort (**Supplementary Tables 1**)

Genes (7): RWDD4 VANGL1 RNASEH2B FBXL2 RETREG2 NUDT14 TEX26
Column: NIHMS1607577-supplement-2.xlsx-Supplementary_Table_5d_HIV-_Del-Unnamed_160
Caption: Kampala. Of these, 118 comprised our discovery cohort and 89 comprised our extension cohort (**Supplementary Tables 1**)

Genes (7): PRR20A GLB1L GPR61 CCDC197 DHRS12 PRIMPOL CNOT10
Column: NIHMS1607577-supplement-2.xlsx-Supplementary_Table_5d_HIV-_Del-Unnamed_161
Caption: Kampala. Of these, 118 comprised our discovery cohort and 89 comprised our extension cohort (**Supplementary Tables 1**)

Genes (7): FAM216B CHPF TRIML2 REG4 TMEM158 SERPINA11 BORA
Column: NIHMS1607577-supplement-2.xlsx-Supplementary_Table_5d_HIV-_Del-Unnamed_162
Caption: Kampala. Of these, 118 comprised our discovery cohort and 89 comprised our extension cohort (**Supplementary Tables 1**)

Genes (6): HORMAD1 DRC11 RUBCNL NDUFAF3 LACC1 CCDC110
Column: NIHMS1607577-supplement-2.xlsx-Supplementary_Table_5d_HIV-_Del-Unnamed_163
Caption: Kampala. Of these, 118 comprised our discovery cohort and 89 comprised our extension cohort (**Supplementary Tables 1**)

Genes (5): POLR3GL NHEJ1 CYP4V2 PROSER1 MYRIP
Column: NIHMS1607577-supplement-2.xlsx-Supplementary_Table_5d_HIV-_Del-Unnamed_164
Caption: Kampala. Of these, 118 comprised our discovery cohort and 89 comprised our extension cohort (**Supplementary Tables 1**)

Genes (5): TDRD3 HNRNPA1L2 PROK1 PTPN23 FAM124B
Column: NIHMS1607577-supplement-2.xlsx-Supplementary_Table_5d_HIV-_Del-Unnamed_165
Caption: Kampala. Of these, 118 comprised our discovery cohort and 89 comprised our extension cohort (**Supplementary Tables 1**)

Genes (5): MAB21L4 RNF175 B3GLCT SUSD5 CAB39L
Column: NIHMS1607577-supplement-2.xlsx-Supplementary_Table_5d_HIV-_Del-Unnamed_167
Caption: Kampala. Of these, 118 comprised our discovery cohort and 89 comprised our extension cohort (**Supplementary Tables 1**)

Genes (6): DIAPH3 DGKH HACL1 SLC25A47 STRIP1 TUBA4B
Column: NIHMS1607577-supplement-2.xlsx-Supplementary_Table_5d_HIV-_Del-Unnamed_168
Caption: Kampala. Of these, 118 comprised our discovery cohort and 89 comprised our extension cohort (**Supplementary Tables 1**)

Genes (6): CCDC122 TRIML1 ZNF697 ARMC9 LSM3 CCDC70
Column: NIHMS1607577-supplement-2.xlsx-Supplementary_Table_5d_HIV-_Del-Unnamed_169
Caption: Kampala. Of these, 118 comprised our discovery cohort and 89 comprised our extension cohort (**Supplementary Tables 1**)

Genes (5): EFHD1 RBMS3 CEP170B COG3 STOML3
Column: NIHMS1607577-supplement-2.xlsx-Supplementary_Table_5d_HIV-_Del-Unnamed_170
Caption: Kampala. Of these, 118 comprised our discovery cohort and 89 comprised our extension cohort (**Supplementary Tables 1**)

Genes (6): PRSS48 MAB21L3 TEDC1 SETDB2 SPHKAP NKIRAS1
Column: NIHMS1607577-supplement-2.xlsx-Supplementary_Table_5d_HIV-_Del-Unnamed_171
Caption: Kampala. Of these, 118 comprised our discovery cohort and 89 comprised our extension cohort (**Supplementary Tables 1**)

Genes (7): CCDC85C ANKRD37 AMER2 H3C14 KATNAL1 WNT10A SETD2
Column: NIHMS1607577-supplement-2.xlsx-Supplementary_Table_5d_HIV-_Del-Unnamed_172
Caption: Kampala. Of these, 118 comprised our discovery cohort and 89 comprised our extension cohort (**Supplementary Tables 1**)

Genes (5): USP12 PRSS50 SLC19A3 ATXN7L2 KBTBD7
Column: NIHMS1607577-supplement-2.xlsx-Supplementary_Table_5d_HIV-_Del-Unnamed_173
Caption: Kampala. Of these, 118 comprised our discovery cohort and 89 comprised our extension cohort (**Supplementary Tables 1**)

Genes (7): SERPINA9 SLITRK6 TRIM61 MTIF3 CFAP276 ILKAP GMPPB
Column: NIHMS1607577-supplement-2.xlsx-Supplementary_Table_5d_HIV-_Del-Unnamed_174
Caption: Kampala. Of these, 118 comprised our discovery cohort and 89 comprised our extension cohort (**Supplementary Tables 1**)

Genes (6): VILL LIX1L GSX1 HELT ITM2C EBPL
Column: NIHMS1607577-supplement-2.xlsx-Supplementary_Table_5d_HIV-_Del-Unnamed_175
Caption: Kampala. Of these, 118 comprised our discovery cohort and 89 comprised our extension cohort (**Supplementary Tables 1**)

Genes (6): COX8C KBTBD6 CBY2 DRAM2 DYNC1LI1 ING5
Column: NIHMS1607577-supplement-2.xlsx-Supplementary_Table_5d_HIV-_Del-Unnamed_177
Caption: Kampala. Of these, 118 comprised our discovery cohort and 89 comprised our extension cohort (**Supplementary Tables 1**)

Genes (6): STARD13 DLEU7 ASPG SS18L2 CIMAP3 PLCD4
Column: NIHMS1607577-supplement-2.xlsx-Supplementary_Table_5d_HIV-_Del-Unnamed_178
Caption: Kampala. Of these, 118 comprised our discovery cohort and 89 comprised our extension cohort (**Supplementary Tables 1**)

Genes (5): SYT6 CFAP96 TPTE2 DNER SHISA5
Column: NIHMS1607577-supplement-2.xlsx-Supplementary_Table_5d_HIV-_Del-Unnamed_180
Caption: Kampala. Of these, 118 comprised our discovery cohort and 89 comprised our extension cohort (**Supplementary Tables 1**)

Genes (5): CIART B3GNT7 ZDHHC3 EPSTI1 RTL1
Column: NIHMS1607577-supplement-2.xlsx-Supplementary_Table_5d_HIV-_Del-Unnamed_181
Caption: Kampala. Of these, 118 comprised our discovery cohort and 89 comprised our extension cohort (**Supplementary Tables 1**)

Genes (7): TMEM179 HJV EEF1AKMT1 SP140L SLITRK1 GALNTL6 TMA7
Column: NIHMS1607577-supplement-2.xlsx-Supplementary_Table_5d_HIV-_Del-Unnamed_182
Caption: Kampala. Of these, 118 comprised our discovery cohort and 89 comprised our extension cohort (**Supplementary Tables 1**)

Genes (6): KCTD12 SKA3 FRG2 ANKRD35 STK11IP ZNF589
Column: NIHMS1607577-supplement-2.xlsx-Supplementary_Table_5d_HIV-_Del-Unnamed_183
Caption: Kampala. Of these, 118 comprised our discovery cohort and 89 comprised our extension cohort (**Supplementary Tables 1**)

Genes (5): ARL11 MICU2 IP6K2 BNIPL MOGAT1
Column: NIHMS1607577-supplement-2.xlsx-Supplementary_Table_5d_HIV-_Del-Unnamed_184
Caption: Kampala. Of these, 118 comprised our discovery cohort and 89 comprised our extension cohort (**Supplementary Tables 1**)

Genes (6): LZTFL1 TWIST2 LNX2 C14orf180 C4orf51 DENND2C
Column: NIHMS1607577-supplement-2.xlsx-Supplementary_Table_5d_HIV-_Del-Unnamed_186
Caption: Kampala. Of these, 118 comprised our discovery cohort and 89 comprised our extension cohort (**Supplementary Tables 1**)

Genes (5): SLC6A20 CSNK1A1L ZDHHC20 NEU4 UBL4B
Column: NIHMS1607577-supplement-2.xlsx-Supplementary_Table_5d_HIV-_Del-Unnamed_188
Caption: Kampala. Of these, 118 comprised our discovery cohort and 89 comprised our extension cohort (**Supplementary Tables 1**)

Genes (5): CMTM6 SPAG17 TMEM198 PRR20A SIAH3
Column: NIHMS1607577-supplement-2.xlsx-Supplementary_Table_5d_HIV-_Del-Unnamed_192
Caption: Kampala. Of these, 118 comprised our discovery cohort and 89 comprised our extension cohort (**Supplementary Tables 1**)

Genes (6): FAM216B CCDC88C SLC25A38 HIPK1 KCNRG ZFAND2B
Column: NIHMS1607577-supplement-2.xlsx-Supplementary_Table_5d_HIV-_Del-Unnamed_193
Caption: Kampala. Of these, 118 comprised our discovery cohort and 89 comprised our extension cohort (**Supplementary Tables 1**)

Genes (5): OXSM SLC46A3 MAGI3 MTERF4 FHIP1A
Column: NIHMS1607577-supplement-2.xlsx-Supplementary_Table_5d_HIV-_Del-Unnamed_195
Caption: Kampala. Of these, 118 comprised our discovery cohort and 89 comprised our extension cohort (**Supplementary Tables 1**)

Genes (5): C1QTNF9 OTOS DALRD3 NBPF15 CLDN24
Column: NIHMS1607577-supplement-2.xlsx-Supplementary_Table_5d_HIV-_Del-Unnamed_197
Caption: Kampala. Of these, 118 comprised our discovery cohort and 89 comprised our extension cohort (**Supplementary Tables 1**)

Genes (5): SYPL2 B3GLCT COPS9 FREM2 NGLY1
Column: NIHMS1607577-supplement-2.xlsx-Supplementary_Table_5d_HIV-_Del-Unnamed_198
Caption: Kampala. Of these, 118 comprised our discovery cohort and 89 comprised our extension cohort (**Supplementary Tables 1**)

Genes (5): ZKSCAN7 NEK5 DGKH CYB561D1 OR6B3
Column: NIHMS1607577-supplement-2.xlsx-Supplementary_Table_5d_HIV-_Del-Unnamed_199
Caption: Kampala. Of these, 118 comprised our discovery cohort and 89 comprised our extension cohort (**Supplementary Tables 1**)

Genes (5): KIF9 MTIF3 SHISA2 GPBAR1 MYBPHL
Column: NIHMS1607577-supplement-2.xlsx-Supplementary_Table_5d_HIV-_Del-Unnamed_206
Caption: Kampala. Of these, 118 comprised our discovery cohort and 89 comprised our extension cohort (**Supplementary Tables 1**)

Genes (5): ALG11 MICU2 BCL2L15 CFAP65 LRRC2
Column: NIHMS1607577-supplement-2.xlsx-Supplementary_Table_5d_HIV-_Del-Unnamed_216
Caption: Kampala. Of these, 118 comprised our discovery cohort and 89 comprised our extension cohort (**Supplementary Tables 1**)

Genes (5): PPIAL4A EAF1 RESP18 CCDC169 SLC46A3
Column: NIHMS1607577-supplement-2.xlsx-Supplementary_Table_5d_HIV-_Del-Unnamed_228
Caption: Kampala. Of these, 118 comprised our discovery cohort and 89 comprised our extension cohort (**Supplementary Tables 1**)

Genes (13): MYC CD44 ACTN4 RLN1 BIRC2 SNN PTP4A1 ACOX1 ERBB2 GHSR NFIA EGFR KDR
Column: NIHMS1607577-supplement-2.xlsx-Supplementary_Table_5e_TCGA_Amp-Unnamed_4
Caption: Kampala. Of these, 118 comprised our discovery cohort and 89 comprised our extension cohort (**Supplementary Tables 1**)

Genes (12): PHF3 CTTN CLOCK RAG1 BCL2L1 ECH1 TNFSF10 CDK3 LITAF BIRC3 RLN2 GRB7
Column: NIHMS1607577-supplement-2.xlsx-Supplementary_Table_5e_TCGA_Amp-Unnamed_5
Caption: Kampala. Of these, 118 comprised our discovery cohort and 89 comprised our extension cohort (**Supplementary Tables 1**)

Genes (13): EVPL NMU MIEN1 ID1 FGF3 CD274 FNDC3B RSL1D1 YAP1 RAG2 ANG HNRNPL EYS
Column: NIHMS1607577-supplement-2.xlsx-Supplementary_Table_5e_TCGA_Amp-Unnamed_6
Caption: Kampala. Of these, 118 comprised our discovery cohort and 89 comprised our extension cohort (**Supplementary Tables 1**)

Genes (10): LGALS4 FGF4 TMEM165 PLGRKT ZC3H7A FDXR SLC1A2 APEX1 TPX2 CEP126
Column: NIHMS1607577-supplement-2.xlsx-Supplementary_Table_5e_TCGA_Amp-Unnamed_7
Caption: Kampala. Of these, 118 comprised our discovery cohort and 89 comprised our extension cohort (**Supplementary Tables 1**)

Genes (10): BCL2L2 CFAP300 PPFIA1 TXNDC11 SRD5A3 PDCD1LG2 COX4I2 LGALS7 GALK1 TRAF6
Column: NIHMS1607577-supplement-2.xlsx-Supplementary_Table_5e_TCGA_Amp-Unnamed_8
Caption: Kampala. Of these, 118 comprised our discovery cohort and 89 comprised our extension cohort (**Supplementary Tables 1**)

Paper: PMC7498180 (part 6 of 10)
